Paper: PMC10968695
Source: Rummagene, which extracts columns of genes from supplementary tables. Genes are given as human symbols even where the study used another organism, and not in the table's order.

Column: aging-16-205598-s003.pdf-2-CD33
Genes (10): THBD, NRP1, ITGAM, B3GAT1, CD7, ITGAX, FCGR3A, CD55, CD1C, KIR3DL1
